Gene lists read by software from the paper's tables and supplementary files (Rummagene). Names were converted to human gene symbols, whatever the organism studied; row order is not kept.

Genes (11): ACP2, CERS3, DRC11, GALR1, KCNN3, MUC4, SNRPN, SOD3, TMEM18, TSNAXIP1, WDR45B
Column: Table_4.XLSX-ringEar-Nearest_Ensembl; Table_4.XLSX-ringEar-Gene_Name
Caption: low cumulative blast exposure groups with the reported symptom of tinnitus identified 14 DMRs (**Table S4**)  Click here for additional data file

Genes (9): ACSF3, APOL2, CERS3, FBXO47, FMOD, SORD, TACSTD2, TNXB, TYW2
Column: Table_4.XLSX-headache-Nearest_Ensembl; Table_4.XLSX-headache-Gene_Name
Caption: low cumulative blast exposure groups with the reported symptom of tinnitus identified 14 DMRs (**Table S4**)  Click here for additional data file

Genes (7): ACSF3, CCDC68, CERS3, COMT, PLSCR2, TNK1, WDR86
Column: Table_4.XLSX-sleep-Nearest_Ensembl; Table_4.XLSX-sleep-Gene_Name
Caption: low cumulative blast exposure groups with the reported symptom of tinnitus identified 14 DMRs (**Table S4**)  Click here for additional data file

Genes (5): ACSM6, GSDMD, NTSR1, SPON1, ZKSCAN4
Column: Table_3.XLSX-Sheet_1-Nearest_Ensembl; Table_3.XLSX-Sheet_1-Gene_Name
Caption: we identified six significantly differentially methylated regions (DMRs) that passed rigorous multiple testing corrections (**Table S3**)  Click here for additional data file

Paper: PMC7645105
